Paper: PMC7507321
Source: Rummagene, which extracts columns of genes from supplementary tables. Genes are given as human symbols even where the study used another organism, and not in the table's order.

Column: EMMM-12-e11942-s007.xlsx-Sheet1-Brown
Caption: expression patterns, creating gene modules with intra‐related variability scores (Fig EV2E and F and **Dataset EV5**)  Dataset EV5  Click here for additional data file
Genes (662): HSD17B7 TIMM23B ADAM8 TOP2B GRSF1 XPO1 ZBED6 FBXO9 C9orf78 BCAS2 DNAJB1 METTL25 CCNI2 TMEM53 PSMA5 GPBP1 KAT2A NIT1 FBH1 KIDINS220 NQO1 TMCC1 RAB1A SNX17 COX18 PRIM1 ZC3H11A REXO4 METTL21A ANKRD49 CREBRF ZNF638 ALYREF JAKMIP3 EMSY WARS2 DDB1 SRSF7 PPP4R3A ADAT2 ENY2 ABITRAM PPM1D LRRC75B NFKB2 CNOT11 CAPZA2 GAPVD1 TBC1D20 CHMP4A USPL1 SESN2 MITD1 MXD4 GPAA1 TAF6L HSD17B1 MT1H HSPD1 USP48 EDEM3 SLC5A6 TRAPPC13 MKNK2 TMEM135 EIF5 PINX1 STK38 TNIP2 CSTF1 THAP2 TRIP12 GPATCH11 SLC25A39 CACYBP ZNF75D SNRPB2 VPS25 WDR89 SLC25A43 PAIP1 COBL LTO1 RBSN TAF1C DTD1 ZNF514 ZNF783 NKAPL C1QTNF6 KNTC1 MS4A14 USP21 CHD2 EBNA1BP2 ZFC3H1 SRRM2 ZNF141 TAF3 UBE2H INO80D LIME1 PNPLA2 NUP155 COLGALT1 MRPS25 TBP HAS3 SLC35G1 USP13 CUEDC2 ZDHHC11 TBX3 DNASE1 KBTBD7 NAA16 MARS2 POGZ NPFFR1 SQSTM1 ZNF787 ENTR1 SEC24B CCDC112 TMEM175 CHRNA5 OTUD6B BRD10 RAB11A YME1L1 TRMU ILKAP FH DNAJB6 GADD45GIP1 ZNF292 EP300 GOLT1B TARS1 RAMAC TRIM8 POGLUT2 ZNF629 DHX36 PSMD9 PDE4DIP SARDH SH2D6 TRIM28 TOPORS TXNRD1 GALK2 PPP4R2 FZD9 KCNE4 RIPOR3 JMJD4 HIBCH XPOT MIER3 SRSF4 HNRNPH3 TK2 MSANTD2 FOXO4 ANKZF1 MIER1 SPOUT1 GPN1 MAK16 CDK11A ZHX1 SERPINH1 PPP1CA MPG L3HYPDH SRPX2 RBM14 ADA BANF1 UCP3 FXR1 NFATC3 MTCL2 LMAN2L COPS3 COL5A3 BMI1 NGFR EXOSC3 WDR83 ZWINT IFT54 ACP7 ZDHHC24 REV1 PSMA1 CCNA2 MAPDA SPEN C1orf226 LRRC40 DHX57 UBE4B PRP4K BCCIP FANCC FKBP4 HTATSF1 SLC25A15 ATP6V0E2 SMG5 RPA3 TKT INTS7 EID3 CDH26 ANKRD54 DLL4 BAG3 ACIN1 PEX19 ZZZ3 POU5F2 METTL2A AGO2 BCL6 CCT6A PRKAG1 P4HA1 WDR76 KIAA0930 PCGF1 ZGPAT PNISR ZNF317 ALG12 ANXA7 ACTRT3 SART1 GSAP CUL5 HES4 PHB2 SMPD4 QRICH2 WRN MEX3A UBLCP1 ZNF879 MRPS5 MAP3K3 PLOD1 CNKSR1 ATF1 GLYCTK MRPS31 SOX12 KLHL21 ANAPC15 TRIM16 CCDC154 ZNF207 EGLN1 G0S2 IRAK2 ZSCAN31 ZNF576 ANKLE1 CEP70 CEP95 FBXO48 HDHD3 FAM133B ATG12 RSAD2 PER1 RBM48 TECTA CCDC102B CDKL3 MRPL21 EZH1 LSMEM1 ABCC2 KDM7A SNRPA GIPR CTCF GNRH1 STYXL1 ALG10 C2orf42 MAFF NUFIP2 STARD13 ANAPC16 ACBD4 TSNAX DHX38 PEX3 SRPK3 TMPRSS5 TUT4 ZFP30 ZFAND2A GET4 POLR3H RANBP1 HIPK1 KEAP1 ZNF613 TRIM4 ACP2 TIAL1 SPACDR PEX6 RRP7A ZNF469 AHSA1 DEPDC1B ZNF740 NUDT16L1 ZNF79 H2BC8 PTGES3 COX19 ZNF473 MRPL55 ZNF891 CNPY2 EHMT1 SOS1 SLC38A2 ACADSB SYS1 THAP1 CCDC107 RAF1 ZNF460 SPR KMT2E ZNF81 KPTN OGFOD1 E2F4 PSPH RNF113A KYAT3 LOC122539214 RNF31 SIRAL2 PHC3 ACAD9 ATF4 ZNF568 TYK2 ZNF264 CLDN15 PIDD1 NIPBL MRPL38 ELAC1 PAPOLA MGA DIS3 DHX15 INVS GSS DONSON SEC24A PSMC6 FCHSD1 TWNK CHMP6 AMY2B SH3KBP1 ARSG NIT2 RRP9 CCM2L PCBD1 KDM1B TBC1D10B IPO7 RALGAPA2 WDSUB1 RCC2 TSC22D3 PIH1D1 TSLIG1 DIDO1 CCT3 RCN3 CHORDC1 IL17RB ZNF431 WRAP73 ZSWIM8 EED CTNNBIP1 C6orf89 BAZ2A PIM3 FAM162A ZNF680 HYPK G6PD HDAC7 PHF21A SLC6A12 NPTX2 UBR5 ESCO1 SH3GLB2 SNF8 FUBP1 SMTN GATC GTPBP8 DOLK MTO1 SLC7A5 SGSH ZKSCAN5 MOB2 COG8 AKR1C1 POLDIP3 CRLS1 MARK3 TMEM79 APBA3 CARS1 ZNF570 MAX PPP1R1B NFIL3 RXRA TRIM66 MLEC PWP1 VPS11 SPAG7 DHX35 MRPL2 ZBTB40 SLC26A6 OSGIN1 RBM15 IFRD1 MID1IP1 KANSL1L SEC63 MCPH1 CDC26 PYGB NAA20 SHMT2 PRR14 CLEC18B ZNF511 GPR35 CES2 ATP1A4 QSER1 HSPB1 NXF1 CASP7 NOG TCAP UBAC2 SAT2 C15orf40 ADRA2B EIF3K ARMC10 FMO5 CHID1 RUVBL1 NCAPD3 ZNF446 MAFK ITPA PPP1R15B C7orf25 ZNF420 ZNF845 NCOA6 CCT4 H2BC6 PPP4R3B PML CHST12 DNAJB4 KDM3B NHLRC2 ZFP14 PAQR7 LSM10 ARL1 ACYP1 FEN1 SCAND1 PGBD2 TELO2 ZBTB2 CPT1B DNAJC10 ZBTB1 TAF4 ABHD10 PARD6B MFAP1 EEFSEC CDC25B MAML1 MRPL18 SMG9 RESF1 EXOC3 PCSK7 HIGD1B ASIC3 RAD54L PRPF39 AVEN NFYA SAFB BAZ1B SIRT7 STAT1 FAM120AOS RPL39L USP31 MTNAP1 SAFB2 CEP152 ZNF768 TOR1AIP2 SLCO4A1 UBE2Z IFT70A RAD52 CDCA4 H2BC3 ATAD3C JDP2 MTA1 ZNF862 TMEM18 TRPM7 THAP3 TIMM21 RNF169 ZNF692 BANP E4F1 PES1 TEX14 MASTL ERRFI1 STK40 CHD8 FAM76A SNRNP48 ZNF143 POGK GCK TRIM13 DOT1L ANKRD37 ZNF552 FREM1 TRAF2 MEPCE GPCPD1 JMJD6 EEA1 HP1BP3 ZNF302 HDDC3 EVI5L COPS6 AMD1 FANCG PLCG1 BRAP STIP1 PGS1 VMA22 VPS37A DNAJC19 SLC30A1 NRIP2 RCC1 VMA21 ATPSCKMT ASL GPS2 RUVBL2 WDR31 C5orf24 C1D APTX ZCCHC8 MSX1 HNRNPH2 PDS5A ATAD1 DDIT4L DNASE1L2 UHRF2 PHF3 AKT1S1 CYB5R4 METTL4 U2AF2 BCAR1 ITGB3BP DDOST TXNL4A TMOD3 PPP1R2 POLD1 NDUFV2 LBHD1 ATP11B CCAR1 PRMT6 KLC4 NFU1 TMEM87B CAPZB NIP7 SUPT20H MAMDC4 STARD7 CLN3 CERS4 PKNOX1 FHDC1 DNMT1 FARSB HACD1 MED4 DNAJA1 LCOR TEPSIN PAN2 EXD2 BTG1 TLK2 HSPA6 FUCA1 VEGFD POLR2H DMPK ZNF784 TLE2 MTMR11 CKS2

Column: EMMM-12-e11942-s007.xlsx-Sheet1-red
Caption: expression patterns, creating gene modules with intra‐related variability scores (Fig EV2E and F and **Dataset EV5**)  Dataset EV5  Click here for additional data file
Genes (485): AMZ2 NANOS1 TREX1 ZNF543 ZNF615 WASHC2A FRAT2 TIGD7 DNAJA4 HERC3 EIF1AD HMGN1 LRRC51 DHX58 FBXO36 DCLRE1B DTWD2 POLR3D ANO8 AEN SOCS5 UBR2 ZNF263 SLC25A17 SNAPC3 WDR62 ZNF562 SRD5A3 NVL GLMP C12orf60 ZNF136 SFXN5 FICD UTP11 HBA1 ARPC3 TPD52L1 FBXO4 BMS1 SIK2 UBE2J2 GTF2H3 PTOV1 ABRAXAS1 PGAP2 MICU2 UBN2 PIGB ZNF106 F8 KHDC4 TCEAL4 SPACA9 SLFN5 ISY1 SH3YL1 CDNF TAF5 POLR3E MTR DPY19L3 PIGL TRAPPC6A MDK ELOF1 SNRPG PLEKHH2 VPS37C ACCS D2HGDH BAG2 GPN2 SLC25A45 DHODH IKZF4 C16orf46 VGLL4 DDX56 MRPL24 ANKRD2 MARS1 CDC42BPA P4HA2 TSPAN11 SCART1 DNA2 DAP3 ZNF662 ARG2 ZCCHC2 ALKBH5 SLC35H1 TOR1B SIAH2 MPV17L2 LAMTOR2 NUDT2 PTRHD1 GEMIN6 NBN OGT BLTP2 NUDT7 PDCD6 ZRSR2 PYGO2 PCDHGA3 NFATC2IP XPA ARSD JMJD8 PPID MFSD8 MBTPS2 YY1 PUS3 CLCN7 RECK PEX11G MTCH2 CCT6B TRAPPC2L AKR1A1 BTN2A1 TRIM52 ZDHHC7 COASY POPDC3 TNFSF9 HIGD2A ZC3H7A RECQL4 ELP6 HSPA4 ZBTB38 RSRC1 GIPC1 WHAMM ING1 SLC5A3 HECA H2BC4 PHETA1 PRR11 TTI2 ZNF138 DNAJC4 MRAS FNBP4 GPER1 CTXN2 NR3C1 PNLDC1 ABHD18 MCM2 ARRB2 TSN SUV39H1 DHX34 NADK2 NPB ZNF493 CMTM4 UQCC2 DEDD2 AGAP1 AGPAT3 LUC7L2 LSM3 CHAC2 ZNF836 MED29 NAXD UGGT1 DMAC2L CNOT4 TMEM222 YRDC GLB1L SLC9A8 CENPH PEAK1 NUDT9 UNK TRMO MEI4 ZNF843 DDX60 CCT5 GID4 IDNK ADCK1 ZNF585A SNRPE TSHZ1 RANGAP1 CACNA1S SP140 GSDME STX17 ACOT2 DNPH1 LMF1 UQCC3 H2AC21 TMEFF1 WDR4 ZSCAN9 MATR3 EMD ROGDI TACC3 B3GAT3 SKIC3 ITGB1BP1 STAU1 PNPLA6 TRAPPC9 KLF13 BANK1 CAB39 CRELD2 RBBP6 INTS8 ZBTB43 PPCS NUP133 SHISA4 OSGEP C11orf58 HSPH1 ZBTB8B ATG101 JMY RSAD1 TMEM54 WAC ZNF596 HFM1 TMEM14B GPR137 PCID2 AIG1 MPLKIP TNRC6A KLRG1 WDR35 RNASEH2C MRRF RBM12B OS9 ARSJ DCAF1 DDX19A STX18 ZNF268 ARV1 BPGM TFDP2 EPS15L1 MRPS6 IFT70B MARCHF7 NPAT BLOC1S3 GTPBP1 NOP56 DMAC2 CLPX SLC4A5 MBOAT7 GRPEL2 TRAM1L1 ANKRD9 DAP SPECC1L RFX7 HELLS TAS2R4 OTUD4 ZNF396 ZNF124 FAAH MDH1B MSANTD4 ADNP MTMR8 DCAF15 MORC2 JADE2 IFT27 HSF1 RUFY2 ENDOU RAB7B ZMYND12 SMG1 SIX4 EEF1AKMT1 ERGIC3 GATD1 ACVR2B SLCO1C1 GRWD1 FOXP4 SSBP1 GOLPH3L ASNSD1 UFM1 APEX1 MMACHC COMMD4 SPIRE1 THRAP3 ELOVL2 FXYD1 ASB5 CHCHD4 NSUN2 DPAGT1 WFIKKN1 ZMYND8 MSL2 SCYL3 SLC25A41 CGGBP1 ZNF257 GCNA IL33 RANBP6 FASTKD5 NUDC TXLNG KREMEN1 SLC49A4 UIMC1 IFFO2 TBC1D22A MRS2 CLEC16A ZNF572 ANKMY1 FBXL13 CDH1 AKR7A3 PLK4 PPM1K SIGMAR1 CHMP2A SEC23IP DCAF16 BRD3 SVEP1 TATDN3 SCO1 CEBPG ZNF618 ACER2 SLC27A5 NFKBID DDX42 ZNF611 BORCS7 CCDC191 NHLRC3 MXD1 SP2 LVRN HSPA4L GAMT CALU EIF2B1 ZBED11 STARD10 ZSCAN30 MED13L AP5M1 DUS4L HMGXB4 TAF9B FECH KHDRBS1 RC3H1 ZBTB16 WDCP ZNF808 PLGRKT NOP14 FAM168A AHCTF1 ST3GAL5 PDP2 TMEM256 H2AC7 NOL10 SAP30L EIF2B5 COPE CATSPERE CRKL DNAH1 RPF2 NUP54 AZIN2 TMEM81 CTU1 RBM3 CCDC62 SLC10A3 RAB39A COX15 CLYBL SCPEP1 CCDC117 CD2BP2 C18orf32 ZNF337 GRB10 WDR43 TPR ESD SKIC8 IFI44L ZNF280D MAP2K3 SNX27 EIF4A3 SHPRH SLC35A3 NMD3 TCP1 RSPRY1 ANKRD27 RNF168 GLT8D1 TEAD2 ZNF607 SRR FUS CIRBP SMIM7 MED28 RMP64 YOD1 BTBD17 KIF20B RCOR3 MPP2 MYL5 FPGT-TNNI3K CHD9 ZNF239 PPP6C MAFG FKTN IPMK CPSF3 TDRD6 HERC4 ZNF18 NOP2 MC1R RMC1 C17orf67 GGTA1 ZNF12 MCCC2 TIPIN ZDHHC12 TMEM131L U2SURP IGF1R TASOR2 ABCB6 ANP32E CHAC1 SUGT1 UBXN8 NSD1 PARL RBM43 RTL8B ANKH ROBO3

Column: EMMM-12-e11942-s007.xlsx-Sheet1-cyan
Caption: expression patterns, creating gene modules with intra‐related variability scores (Fig EV2E and F and **Dataset EV5**)  Dataset EV5  Click here for additional data file
Genes (19): ZC4H2 KDM5D CCDC169 PHKG2 EZH2 EIF1AY ZFX DDX3Y EIF2S3 UTY ZFY MYO7A PUDP LRRC37A2 TIFA RPS4Y1 NLGN4Y USP9Y TMSB4Y

Column: EMMM-12-e11942-s012.xlsx-Sheet1-Unnamed_0
Caption: from the AMG, SN, and MTG of PD or healthy individuals (Fig EV1A–D; see **Dataset EV1**)  Dataset EV10  Click here for additional data file
Genes (34): RO60 ZNF638 TBC1D32 CBX5 GABPA SESN3 NUP210 FZD3 NCS1 SRP9 EXOC5 TTC3 ATG9A TMEM106B MIER3 ZC3H11A GATAD2A CCNG1 PAPOLA NDC1 RSF1 CNOT7 TIA1 TNPO1 CECR2 TASOR ANKRD52 ZNF142 BMI1 STK40 WDR62 SCAMP1 CREB3L2 BRWD3

Column: EMMM-12-e11942-s005.xlsx-Sheet1-Up-regulated_genes
Caption: (corrected P = 1.37E‐04), and dopamine biosynthetic processes (corrected P = 0.0198), (Fig 11E, **Dataset EV3**)  Dataset EV3  Click here for additional data file
Genes (284): NRXN3 FOXD4L5 ATP6V0E2 BEND4 TFF3 ATP5MC3 ANXA6 EHBP1 APEH ATP2A3 SLITRK5 PPM1E GNG3 CPLX2 CSDC2 KCNJ6 MECR HCN4 DYNC1I1 OSBPL10 APBA1 SCUBE1 GSG1L GPR26 IRGQ RCAN2 ZG16B RABGAP1L RSPO2 RASL10B CMAS ACOT7 PITHD1 DDAH1 ATP6V1B2 TUBA4A KCNT2 SCRN1 KLHL1 CCDC136 SLC35F1 FARSB TERT TUBB2A GPR161 KCNQ3 SLC18A2 TRPV2 GFRA1 ATP5F1A RUNDC3A LSM4 CERK ANKRD35 MCC RLIM USP12 DNAJC6 KIF3A LYNX1 ANK1 OR2AJ1 RAB3C SLC6A3 DENND2A SATB1 TPGS2 SLC2A13 GBA1 UNC13C CDK14 CLIP3 SYNGR3 ERBB4 HCFC1R1 PCDH10 CYP27C1 CLPTM1L PEG10 PLD3 ANKRD50 SGTB ERC2 NIPSNAP1 EN1 CLSTN2 OR2M5 ANKRD29 TMEM200C ACTR10 MSI2 BCAT1 NTSR1 SLC8A1 SNX25 SLC1A1 CADPS2 JAKMIP1 PAPPA CDC25C LMOD3 PRXL2B ATP5F1B YWHAG CEP126 PLEKHB2 MAGED1 DGKH OCRL OPA1 SDC1 HARS1 RGS16 CERS6 CBLN1 ROBO2 MYRIP SYT1 VGLL3 REEP1 SPCS3 VDAC3 ALDH1A1 PLCH1 GBE1 AGTR1 B3GNT2 CEP170B PIP5K1B SSBP3 CDH8 KCNIP4 ACSL4 SSTR1 SNCA SUSD1 KIFAP3 MAGI3 PGM2L1 DRD2 YWHAZ SUB1 MACROD2 NR4A2 CTIF RIMBP2 COL12A1 CCDC85A MATN3 UBFD1 TMEM255A RAPH1 UHMK1 SLC35D3 OPTN GBF1 NPM2 TUBB3 PRPS1 VAV3 CYB561 PPFIA2 GAPDH PSMD12 THBS4 KCNN3 OXCT1 ARHGEF28 TUBB4B SUDS3 ZNF385D DHDDS PRDX2 CYB5R1 DPYSL3 G6PC3 GALNTL6 PCSK1 ADGRV1 SV2C PSD3 CHRNA4 CHRNB3 LPGAT1 P2RX2 SYNGR1 SEMA6D TH GHITM BBS4 MAST2 PRKAR2B WARS1 UCHL1 NHSL2 TUB ALPK3 LRPAP1 SYNPO TRPC6 SNX10 XPR1 UBB NTN1 OR2AG1 GPI SYT17 AP2A2 DENR COPG2 ABHD2 PDZD7 LMX1B CSMD1 GRIN3A DAPL1 SLC10A4 TMEM178B INSYN1 KCND3 MFSD6 PPP1R12C VAV2 TMEM132B RDH12 HSPA12A SERGEF LMO3 KIF26B DRP2 DLK1 KLHDC10 SLC2A6 EEIG2 GABRA4 HK1 KANK4 TTPAL CYP2S1 DDC PBX1 KLHL13 TUBA1B BICD1 PID1 RET AJAP1 TBC1D26 ATP6V0D1 SH3BGRL2 GPRIN3 MAPRE3 ARHGDIA FRMPD1 FSD1L INSL3 ATP6V1G1 SDC2 LRRC55 CHSY3 PGR DSTN SIN3B ST8SIA6 TBC1D9 OVOL2 ZNF219 ITPR1 SIAH3 SYNJ1 VAT1 LPO TNMD ST3GAL1 SLC23A2 AP1M1 VAMP2 CNIH3 DCLK1 ADGRD2 ACHE REPS2 KIF21A IMMT
